Source: Rummagene, which extracts columns of genes from supplementary tables. Genes are given as human symbols even where the study used another organism, and not in the table's order.

Genes (5): ACLY FASN GAPDH SCD SREBF1
Column: 41419_2024_6848_MOESM3_ESM.pdf-0-Gene

Paper: PMC11220027
